Source: Rummagene, which extracts columns of genes from supplementary tables. Genes are given as human symbols even where the study used another organism, and not in the table's order.

Genes (28): AKT3 APC APC2 AXIN1 BRAF CDK6 CTNNB1 DLL1 DLL3 E2F2 E2F3 FGF1 FGF10 FGF20 FGF21 FGF23 FGF7 FZD1 HES5 HRAS LEF1 NOTCH4 PIK3CD SOS2 TCF7L1 WNT1 WNT10A WNT6
Column: v1.xml-TABLE_3-gene_1

Genes (18): BRCA1 CCND1 FGF10 FGF23 FGF4 FGF7 FZD1 FZD2 FZD4 FZD6 FZD9 RAF1 WNT1 WNT11 WNT3 WNT7B WNT8A WNT8B
Column: v1.xml-TABLE_3-gene_2

Paper: PMC13045802
